Paper: PMC6603726
Gene lists read by software from the paper's tables and supplementary files (Rummagene). Names were converted to human gene symbols, whatever the organism studied; row order is not kept.

Column: sensors-19-02630.nxml--Acquisition_System_Number
Caption: whole acquisition surface were tested in this paper. The test results are listed in **Table 1**  Parameters of fog machine systemD1D2D3D4D5D6D7D8D9
Genes (6): ACKR2 CENPX DIO2 DIO3 MAB21L3 UBA7
